Source: Rummagene, which extracts columns of genes from supplementary tables. Genes are given as human symbols even where the study used another organism, and not in the table's order.

Genes (69): COL5A2 ADAMTS6 CTSB TMPRSS15 AGRN C1QTNF8 OTOL1 TGM2 ITLN2 COL1A1 INHBC CLEC2A COL4A1 LAMA2 FN1 MASP2 COL6A5 SERPIND1 WNT2 BMP3 COL6A3 HSPG2 GPC5 COL10A1 FNDC1 S100A2 MUC2 FGB ITIH4 PAMR1 COL4A6 MMP8 IL1R2 THBS4 PLAT COL17A1 SCUBE1 COL4A2 COLQ DCN FGA ADAM7 VWA3B BMPER S100A9 ANXA7 HMCN2 COL18A1 KNG1 HMCN1 FGF13 COL12A1 FGFR3 COL5A3 PLOD3 FGG COL1A2 ELFN2 COL27A1 VWA3A LAMC1 GPC2 COL2A1 PCSK1N LTBP1 NRG2 TINAG COL6A1 COL6A2
Column: pnas.2208040119.sd01.xlsx-Sheet1-Unnamed_3

Paper: PMC9636948
